Paper: PMC5513093
Gene lists read by software from the paper's tables and supplementary files (Rummagene). Names were converted to human gene symbols, whatever the organism studied; row order is not kept.

Column: 12885_2017_3472_MOESM2_ESM.xlsx-S_Table_3-Supplementary_Table_3_Genes_with_4_fold_change_in_expression_in_DIP2C_knockout_cells
Caption: data for the expression of >4500 genes in each isogenic cell line. We identified 40**2**  - Genes with ≥4 fold change in expression in DIP2C knockout cells. Table S4. - Gene set overlap results for differentially expressed genes (≥4-fold change up or down) investigated with GSEA MSigDB Hallmarks gene set. Table S5. - Functional annotation chart for differentially expressed genes (>4-fold change up or down) investigated with the DAVID Functional annotation tool using the GO Biological process (GO_BP_FAT) annotation category. Table S6. - Genes with ≥│0.3│ units change in median promoter DNA methylation in DIP2C knockout cells. Table S7. - Genes with ≥│0.3│ units change in median gene body DNA methylation in DIP2C knockout cells. Table S10. - Gene set overlap results for promoter differentially methylated genes (≥│0.3│ change in methylation level at promoter sites in DIP2C−/− #1-1) investigated with GSEA MSigDB Hallmarks gene set. (XLSX 152 kb)
Genes (675): ADAM21 KRABD2 ZBTB20 ZNF331 RERGL HOXC10 C2orf72 SPOCD1 DCLK1 CD44 ADCYAP1R1 RTBDN TTC39B PDE4DIP SLC1A3 CABP1 PDE7B ALDH3B1 SEMA3A DIP2C KCNIP3 PLEKHA4 PDP1 UAP1 LIF INHBC AMN1 PTPRQ CXCL12 MSH6 RHOBTB1 INHA AOX1 ADORA1 CROT CDK17 MAPKAP1 TRIM72 DTX4 PLK2 RANBP17 TFPI HRNR PCYT1B ARL9 TAGLN2 DMBX1 ADPRHL1 NNMT HYAL1 AXIN2 LY6G5B CELF6 ITGAX TENT5B H2BC14 VIPR1 CAV2 PIR LPCAT2 COL6A1 NOSTRIN KCNQ5 SEMA3C WNT2B STXBP2 ZNF280D SMPDL3B ZNF713 JAG1 PTH1R BAZ2B PRCD FAM86B2 RNF144B RIMKLA HOXC13 TCF7 ALG1L2 DNAI3 CDKN2A AHNAK2 TSPAN1 KRT80 HAL ODAD3 HMGN5 FGGY IMMP1L FERMT3 SPEF1 SEMA3D VEPH1 AKAP7 EPPK1 TRAPPC6A ZNF345 MAPRE2 LIPH TJP2 PCDH10 BDNF LDHD SHANK1 OVCH2 KIAA0319 ADAMTS16 CNR1 ARSG PIGZ PAQR5 MPP7 SEC16B LAMA1 IQGAP1 SH2D2A SFN ANO9 NETO2 PCDHGA4 CIMAP1A GXYLT2 SMURF2 GFRAL COL9A1 SKIDA1 CALB2 CRYM PCDHGB1 STMN3 ADRB3 BMP8B SH2D3A ZNF540 NRP1 SMAD7 CACFD1 S100A16 PXN HUNK KIF5A SRFBP1 BLNK TCP11L2 PRAF2 ZPLD1 TMEM121B GALNT6 EBF4 ZFP36L1 TTC9 PEAR1 PTCHD4 ARL4C PCDHAC2 CORO2B NAV3 CMPK2 NOTUM ADAMTS17 TM4SF19 NKAIN1 DHRS4 LOX LGALS3 ICAM2 SPACA9 VASH2 ZNF878 LAMB3 GPM6B LMTK3 FSHR ARHGEF26 EXD3 TNFSF15 COL4A1 LPAR2 LURAP1L RASGRP2 PIP5KL1 ANKRD1 ROBO4 GADD45G TNFRSF14 TDO2 PRSS12 BEST3 MTMR11 ELK3 FAM151B MSN SH2D5 ABCC6 JUN EFR3B TERT PIK3C2B PCDHB7 FRMD5 CDKN1C SNAI2 GNA15 RTKN2 BSCL2 FAM86B1 STX1B FGF5 SPATA6L GGT1 REEP1 G0S2 GNAL DCDC2B PHLDB2 SLC2A3 BTNL9 ANXA1 CCDC120 H2AC14 NLRP1 BICDL1 SLC9A2 NPC2 LGR4 ITPKA SP140 ARHGAP20 MAPK8IP1 SLC22A6 RRM2B RAP1GAP EPS8L2 KCTD12 SPDYE6 CDC42BPG MMP1 PDE4B TMPRSS7 SCHIP1 TAGLN AMOTL1 LRRN4 GLRX MYRF HMOX1 DHDH DUSP5 NTN4 CXCL8 AKAP3 CLIP3 STC1 PRSS23 FBXO21 LYPD6 TP53INP1 TFAP2C TSPAN15 USH1G TSSK4 MPZL3 ADRA2C MLXIPL GNRH1 RORB BCO1 SLFN5 PKP3 CARMIL3 CFAP46 MYPN CAPN6 CHST4 DAW1 SDC3 ACP7 PRDM8 HERC5 PINLYP UPK3B EVA1A ID3 CYP24A1 STAP2 NFKBIZ ADAMTSL1 BHMT STYK1 ZFP82 C1QTNF8 FBXO47 C5AR1 RASSF8 ABHD5 SH3RF2 ZNF620 SORBS1 SNX19 LAMP3 CFAP299 FAM90A1 C3orf52 SIGLEC9 LMCD1 UQCRHL TNS1 CLEC11A STARD8 ANO5 RGS4 CA3 TMEM270 SP5 AK7 F2R ACTMAP ACOX2 MBOAT1 TMT1B HR SYNE4 NREP GRPR MARCKS AKAP5 DYSF ECM1 MAP1B GDF15 CYSRT1 MYADML2 RAB17 SNX15 B4GALT6 ACBD7 EPHA10 MFGE8 USP2 GREB1 NBL1 CORO1C CCN2 EVC EAF2 NPTXR LSAMP BMP4 DNAJC12 JPH1 TUBB6 TUBAL3 MAP3K1 PLCB2 HBEGF DCDC2 FSIP1 NEMP2 ZNF569 KDM4D RHPN1 STXBP6 ARHGAP29 CTSO HGF ST3GAL5 UNC5A IFI16 FBLN5 IL20RA APLN IL31RA SLC67A1 DLC1 S100A2 RAB3B SYTL3 SYT7 KLF2 HDAC9 CASP10 HTRA1 CYBB GPRC5A ACSS3 IL13RA2 SUSD2 SAMD9 ARID5B APOA2 BHLHE40 FAM135B TOX2 SMAD3 EXPH5 NECTIN4 AKAP12 GRIP1 MARVELD3 LRRC69 LAMC2 PIM1 FGD4 ID1 ACTA2 FHL2 JHY F8 CD24 PMEPA1 ELAPOR1 ATXN1 SLC25A30 TENM3 HEY1 IL34 NGEF ANKRD50 PCDHB12 ESAM MYEOV MT1F RAB20 FAM167A NAV1 DAND5 PARP10 CDH20 ZNF233 FLG NUAK2 SLAMF7 PNMA3 PLXNB3 GADD45A MARCHF3 ZNF132 NPR1 PRKCG NR2F1 PSG9 ACP5 PPP1R3B PRIMA1 HSPA1L MYB PCDH1 HYDIN TUBB2B MYOF MLLT11 B3GNT3 CD68 CAMK1D S100A6 GIMAP6 HBE1 SMAD6 ISL1 SH3PXD2A CIART TRPV2 CEND1 VIM ZNF474 C5 PRKD1 ENDOD1 GCNT2 PADI3 NMU ZNF488 GAS1 HECW1 LYPD5 MDFIC TBC1D23 C8orf48 CLEC4A GABARAPL2 LMO7 BNC2 PON1 CTSS ETS1 OBSCN CDKN1A PON3 ASGR1 DRC2 ROR1 UPP1 SMTN ADSS1 CCDC80 OPRL1 KIF5C FAM177B DLX4 CRMP1 DENND3 ZNF471 ZEB1 TGM2 BCL10 CELSR3 CFAP74 MERTK ZNF704 TNKS2 SLC45A1 IRS1 SIPA1L2 ETNK2 RINL SOX4 PALM3 TMSB4X FAAH2 TP53I3 CSPG5 ANGPTL4 TMEM106A CCDC159 ARV1 SV2C LRMDA SH3BP5L PRRT2 DYRK3 CAV1 IER5L STARD6 ZSCAN16 VWA1 CHN2 ZNF491 ZNF672 NR4A1 DGAT2 SPP1 EMP1 CDS1 LUM ESPNL IFIT2 TUBB3 CCRL2 NUDT7 MAP3K5 ACTN3 GCSAM PRX AQP3 AAMDC GPR61 VPS9D1 ANTXR2 PDZRN4 RGCC SLC71A1 PLPP3 KCNA3 ERBB3 ENTPD7 GJC1 FA2H SERPINE1 C2orf15 FBXW10B HERC4 EFNA2 PRSS22 MOSMO SMAP1 CARD6 CYP39A1 DGKI KCNV2 MFNG LYPLAL1 SMKR1 NLRP13 MOK PRKACB TMEM184A GFPT2 GEM TRIB2 ST8SIA1 OGFRL1 NXN OLFML2B SIGLEC16 LIMCH1 CD101 SCN4B BTBD19 TNFRSF21 CIB4 TRIM17 FLVCR2 LGI2 ISLR2 SLC4A8 FAM131B ADGRG2 FMC1-LUC7L2 EHD2 KIRREL2 TNS4 PTK6 CRABP2 RGMB ADGRG6 PLAU RRP15 FGF9 TNNI3 SUN3 ARHGAP18 TLR6 PRDM1 SH3TC2 FEZF2 CHRD PFKFB1 MAST4 ILDR2 ZFP28 MID1 DHRS3 FMO4 PCDHB10 TLR3 CPS1 PLLP SLC25A45 PEDS1-UBE2V1 BRME1 RHOBTB3 MVP AGBL2 MARCHF1 ZNF385B LGALS3BP LCP1 MACC1 PNPLA7 ADHFE1 TM4SF1 FHDC1 PBX4 KIAA1549L CD82 BCL2A1 FILIP1L ERCC1 MMP19 AP1M2 TRIM22 GNG7 UTS2 TNN GASK1B PRRT4 CXCL3 PHETA2 ADPRH SCG2 COL13A1 IFITM1 MR1 CD40LG ZNF467

Column: 12885_2017_3472_MOESM2_ESM.xlsx-S_Table_6-Supplementary_Table_6_Genes_with_0_3_units_change_in_median_promoter_DNA_methylation_in_DIP2C_knockout_cells
Genes (437): ABCC12 FCGR3A OR51G1 LAMB3 HMGB3 ZNF479 MAGEC3 PIRT OR13H1 RETNLB PALM3 PRAMEF1 KANK3 PRELP LGALS3 SLC9A2 CAVIN3 LIPM OR10AD1 RHOBTB2 TSC22D3 ALDOB SLC1A3 DIPK2B SACK1E FBLN5 GIMAP5 C4BPB CUL1 HMGCS2 GDAP1L1 SLC5A10 RIPK3 TGIF2LY MFAP5 CST11 RIPPLY1 KCNU1 ASB9 RAPGEF5 TCIRG1 PCDH18 GADD45G DGKD EIF5AL1 GPR15LG HOXA10 SYTL3 IBSP SIT1 SLC25A43 SLC35D2 SMTNL1 MYL3 RHOBTB1 SLC9A6 NPPB GPR34 PCBP3 SPRR1B OR4C6 PROX1 OR10P1 MARVELD3 CORO7 RRP1 C1QTNF6 TSPAN10 GRHL3 ADGRA3 SLFN12L RRH KRT82 PRR5-ARHGAP8 NKG7 PRKCA ATP8B2 MYRIP TLL2 BPIFC ADGRE2 SDR9C7 TOMM20L CCM2L LCE3A CST8 NCR3LG1 NLRP8 CTRB2 OR10V1 PGCKA1 ARHGEF26 PHGR1 SPINK14 CHRD SLC22A7 CCN4 OR5AK2 CAPN11 ATXN3L WNT8A OR6V1 PKHD1 LCN8 CD209 PVALB CIROZ MAGEA4 CDCP2 NPSR1 OR1M1 SDSL JMJD7-PLA2G4B GOT1L1 PRM3 ZNF541 VSIG10L LIMD2 NEURL3 SIL1 TACR2 FLVCR2 EPS8L2 PTGR1 ATP11A UMOD SYK GSTM4 TPH2 CHMP4A POM121L12 CCR7 CAPN13 CES3 FGFBP2 KCNN4 KRT12 HTR3D BDKRB1 PAPPA EPS15 DHRS4L2 SCN1B CLEC4G ISG20 ACP3 DEFB124 PACS2 SIGLEC16 HEPH SPIB PTGER1 RNASE7 FABP1 FUNDC1 FGF18 ABCB11 IL32 ABCA6 CLIC2 WIPF3 SLC17A6 OR52D1 OR4D6 SNN NUAK2 OR13J1 EPS8L1 SERPINA5 OR9Q2 CAPZA3 KCNJ2 NDN TTC39B QPRT MAST1 PECAM1 STYK1 CHST13 GABRA2 DDR1 ESM1 CCL26 GRPR KNSTRN IRS1 KRT80 CUL9 CCNJL SLC47A2 BPIFA1 XKRX GNL2 ABCA8 COMMD7 FBN3 MAGEC1 CCL13 C3AR1 GPX5 PRDM7 XPNPEP2 DPYD OR2B6 FCN1 LRRC25 SLC25A14 ALPI ST3GAL4 SERTAD4 PDE4DIP FGF1 SREBF1 TLCD3B NDUFV1 MINDY4 MYOC PDZRN3 CDKN2A SCGB1D1 KRTAP21-1 CLSTN1 FOXA3 CNGB3 BGN MAP7D3 CLEC4M HPRT1 CAPN2 SEPTIN12 BTBD19 STMN3 TRIB3 FAXDC2 PATE4 NPR3 MYL7 CENPI BCL9L ROR1 RUSC2 KRTAP1-5 MBL2 IL1B NTMT2 SBNO2 CDH16 HS6ST2 TMEM164 TJP3 PLCZ1 BPIFB3 CDC42BPG FANCE AMELX SERPINE1 CLDN2 ADAT3 TGM3 LUM FETUB GRIK4 SEC14L3 ADAMTSL1 POLE2 IL15 CDH5 SCML4 ELSPBP1 OR5AP2 SH2D1A CSF3R LRRC8B PROP1 PKD2L1 APOL6 CHMP1B OR4E2 EPS8L3 CCIN LGALS3BP LRTM1 S100A16 PLA2G4B GALNT5 MLIP OR2H2 EFNA2 GGT1 CYP11A1 TMEM106A ANKAR SYNC ALG13 CIMAP1D SFTPD KRTAP3-3 IQCF1 FOXN4 SLC35A2 GLMP HRC SH3BP1 SHISAL1 DYNLT4 OR5J2 IRGC FAP YIPF7 ATP2B3 CD44 GABRA3 C2orf72 OR6C68 CCL23 SERPINF1 ACSM1 OR4C15 CD300LB DEFB134 CPA3 MGAT4A PLEK2 OR5AC2 MMD2 SSR4 MYO1F BFSP1 SASH3 PRUNE2 TSPYL2 CLDN3 OR10A4 KRTAP5-5 VMA21 SPACA4 USP27X RAB11FIP1 OR52E6 SLC39A8 IRF7 ADAMTS3 ZNF620 CCNQ CALHM1 NUDT14 CIDEC RAB27B LGI2 BLID SP100 GPR61 ITLN1 ARHGAP8 KRTAP5-2 VASN NOD2 GKN1 TP53I11 SLC4A11 ACSL4 RTKN2 TMPRSS4 MGAM PLAC8 DEFA4 FAM174B CHRNB2 C1orf185 MAG EMD NAV2 CD59 HEPACAM IGSF22 AGXT2 SLC2A9 SYNE4 SGMS2 KCTD12 NPM2 SAMD11 IL22RA2 OR14A16 MINPP1 AADACL4 AWAT1 PRTN3 C5AR1 AHSG SLC4A10 KRTAP9-2 GPR37L1 PRODH2 JSRP1 ACTRT1 RADX SERPINB2 CYP3A7 OR4C46 MS4A10 PKD1L3 TIMP4 SCAMP4 TIMM8A KRTAP2-1 IL36G TRIM54 BZW1 PIP5KL1 TSPAN15 OR4A16 OR4S1 OR56B1 MEF2D FGD3 HRG GFAP SEC14L4 FHL2 ARR3 XIRP2 LRRN4 NCCRP1 CITED1 DISP2 AFDN SLC41A3 SPANXN5 MT1B AANAT ACTBL2 CDHR4 HLA-DMA PRR15 WDFY1 IDH3G

Column: 12885_2017_3472_MOESM2_ESM.xlsx-S_Table_7-Supplementary_Table_7_Genes_with_0_3_units_change_in_median_gene_body_DNA_methylation_in_DIP2C_knockout_cells
Genes (480): LRRK2 C6orf118 ZNF223 TCF15 SLC17A2 BCCIP TMEM79 TAF9B PSTK STX1B SNAP29 EDN1 ZNF396 IL36G SLC41A1 ZNF606 ATP6AP2 MST1R TRIM47 ABCD1 PIGT PRMT7 MDH1B TSPO2 LIN7B CIMIP1 CCL27 TAT KRTAP5-5 COX7B DCDC2 PRIMPOL RNASE7 OR5AP2 TVP23A C11orf87 DNAJC11 SF3A3 REEP1 EMID1 TCL1B FBXO5 FOXP3 TIFAB ITGA11 CNR2 RHOBTB1 CDK5R1 RRAGD SCGB1A1 TBC1D10A LDLRAD1 RFFL ZFPL1 GRIA2 BTG4 TMEM185B MFF ZNF133 ABCG2 PIK3IP1 CCL24 ZDHHC23 TRPA1 EDC4 LMF2 PABIR2 CHGB GPHB5 ASB1 LYPD6B DDIT4 VPS26C MAMLD1 CCT3 HOXA10 GARIN1B ANKLE1 SFTPC ZNF397 MRPL16 PMM1 SELENBP1 ALPP KIAA0319 LGSN STK16 LIF TMEM92 FGF21 SDR16C5 SLC43A3 PALMD CUZD1 PHB1 PSG2 SSR4 TCEAL4 ATP6AP1 ZNF582 MYH1 TCEA2 BATF2 RNASET2 SERPINA4 FGFBP1 SLC47A1 PLPPR1 G6PC1 SLC10A6 SATL1 TIMMDC1 NCF4 CAMP CATSPER1 MSN IFNG STPG2 SERINC2 SYK SLC25A3 MAP9 PKP1 ZNF625 LUZP2 PSCA UTP14A APOL4 GABRR1 PWWP2A RAB3IL1 IL7R IFI35 HLA-DRA TMEM101 CALHM4 EIF4E1B ZNF565 CHSY3 RCAN1 MPPED2 ZNF354B SFRP1 REPS2 MAGEB3 CARMIL3 CD79A TMC3 SMPD3 SYNC ZNF175 ALDH8A1 SPMIP3 CFHR1 RHO SUN3 SPARCL1 PINK1 KRTAP5-2 GLP1R HTATSF1 EXOSC6 BNIP3L TCEAL8 PFKFB1 ADIG GUCY2F SERAC1 ZNF594 UNC93A SIGIRR FABP7 SPRY2 THEM5 ASIC5 MS4A14 PLPBP TMPRSS4 PDF AGT OLAH U2AF1 GKN2 CKMT1A ARMCX5 GSTA2 SV2A SAXO5 CCN2 WFDC12 HSD17B3 EPDR1 CD79B NEK9 ARID5B IREB2 DNAJC27 CAPRIN2 C1orf210 AMPD3 HEPH RNF114 ANGPTL4 CALCB ACSM5 RTBDN GRPR TEX261 PDYN PHTF1 GPR37 CFAP45 SPRY4 RTP3 CTSB PIPOX FAAH TMEM174 FBP1 FREM3 GRB7 IL11RA THOC5 ZNF345 APOBEC4 STPG1 PRR32 FGF1 UBA7 RAB17 CRIP1 GAGE1 FBXW12 IL36A AKR7L CSNK2A1 MARCHF11 LGI2 VCF2 SEC14L2 SLC46A3 EFCAB9 XIAP ERLIN1 MRAS FAM180A TYRP1 YIF1B ST8SIA6 DEFB126 PROK1 POLR3H KLK5 ITIH4 GRHL3 CHMP1A SPTSSB GDF15 SOHLH2 NNT SELENOV IL22RA2 SERPINA12 SH3BP1 FOSL2 C2orf80 RDH8 SYNE4 CEACAM18 CROT SLITRK4 ALG13 LAPTM5 CLDN14 ASGR1 PAGE1 ZNF620 INPP5K PROKR2 ISCA2 TM4SF18 RTP4 CA14 TEKTIP1 TRIM55 SERPINB12 CCDC110 CLEC10A SPATS1 BMP15 FGF16 GARIN6 SYT13 NPC2 ZNF114 S100A6 CABCOCO1 SLC1A6 PCTP SLC22A13 SMIM15 KRT78 SLC10A3 KCNE2 CLPS POLR3A DKC1 TBX21 CD209 CSNK1E ACP7 TP53AIP1 PDXP PRRT2 ELP2 CD177 SNAI2 GPRASP1 RASSF1 ABHD5 TM7SF3 EPB41L3 ANAPC15 TNS4 MFAP5 MYF5 LYVE1 IDH3G TRIM63 CTXN3 RPGR FST GOLGA7B MNDA MFGE8 FCRL5 ABCC6 ZNF426 CAMKV CLEC12A OCSTAMP GLI1 HTR3C ADAM18 CHRNA9 SLC22A9 GSTA1 PRLR AARS1 CDC123 ITIH6 COX6B1 C11orf86 GTSF1L MID1 SPACA4 RND3 CEP89 PLPPR4 LRRC66 LPAR1 EFHB GNAI3 TBC1D26 SERPINA3 SPINT1 LRRC55 LRRC3B C1QB TEKT1 BEAN1 DNASE2B SLC4A5 ZNF502 CYP4F11 TEX15 FSHB CIB4 PPP1R14D SLC24A3 ARHGAP40 HES1 IFT81 MCCC2 EIF3D CSTL1 IFITM5 LRRN2 BSPRY HOXD8 CFD KLK7 GZMA CDKN3 PLCG1 LPL SRFBP1 LGALS3BP CYB561D2 ZMAT5 KIT SCGB1D2 GCNT3 BAG3 TST FRMPD2 CES3 ALPG LAGE3 C16orf89 RFK UBE2U AKNAD1 CD200R1L EFCAB6 C19orf38 PTPRE PTGFR TSPYL2 RBM11 TEX264 FASTKD2 SLC4A1 CD68 LGALS12 LRRC18 ARSG THAP10 SHLD1 AWAT2 KLK14 DHRS7 SLC6A16 LRRC42 DRAXIN DAXX MMACHC PGLYRP4 ZNF470 HMGN1 WNT8A NCMAP HPN CAVIN4 APOE GRIPAP1 DSPP CCDC190 FABP1 TKTL1 BLID GIMAP2 TCTN2 SLC22A7 RRM2B NPRL2 BGN PAGE2B CIMIP2A CIC EDN3 MAGEB2 CNBD2 RXFP1 VEGFB EHD3 PRM2 SERPINB5 TGFBI TUBB3 ULK2 SCGB1C1 PLIN4 SHISAL1 DEFB132 TCP10L SLC5A8 NPTXR ETV3L OR9Q1
